Paper: PMC10026196
Source: Rummagene, which extracts columns of genes from supplementary tables. Genes are given as human symbols even where the study used another organism, and not in the table's order.

Column: 12909_2023_Article_4164.nxml--Unnamed_0
Caption: Table **2**  Knowledge of the Study Participants Regarding COVID-19N (%)K1K2K3K4K5K6K7K8K9K10K11K12K13K14K15
Genes (9): KRT9, KRT10, KRT4, KRT1, KRT15, KRT14, KRT5, KRT7, KRT3
